Paper: PMC5006166 (part 23 of 26)
Source: Rummagene, which extracts columns of genes from supplementary tables. Genes are given as human symbols even where the study used another organism, and not in the table's order.

Column: srep32404-s2.csv--gene_24
Caption: Supplementary Information
Genes (2497): AADAC, ABCA1, ABCA12, ABCA13, ABCA4, ABCB5, ABCC6, ABCC9, ABCF2, ABCG2, ABHD16A, ABHD17C, ABI3BP, ABLIM3, ABO, ABRAXAS2, ABTB2, ACAD11, ACAN, ACBD6, ACKR1, ACO1, ACOT9, ACOXL, ACSF3, ACSM1, ACSS1, ACTA2, ACTG1, ACTN4, ACVR1, ADA2, ADAD1, ADAM10, ADAM12, ADAM19, ADAM22, ADAM23, ADAM28, ADAM32, ADAMTS12, ADAMTS16, ADAMTS17, ADAMTS18, ADAMTS6, ADAMTS9, ADAMTSL1, ADAMTSL3, ADARB1, ADARB2, ADCY10, ADCY3, ADCY8, ADD2, ADGRD1, ADGRF1, ADGRF5, ADGRG6, ADGRL2, ADGRL3, ADPRS, ADRA1A, ADRA1B, ADRA1D, AEBP1, AFAP1, AFF1, AFG2B, AGBL1, AGBL3, AGBL4, AGER, AGPAT1, AGTR1, AGTR2, AHCYL2, AHRR, AIF1, AIFM2, AIG1, AJAP1, AK5, AKAP1, AKAP12, AKAP19, AKAP7, AKAP9, AKNA, AKNAD1, AKR1C3, ALCAM, ALDH1A2, ALDH1L1, ALDH2, ALDH9A1, ALG14, ALG6, ALG8, ALK, ALOX15, ALPK1, ALPL, ALX4, AMPH, ANGPT1, ANGPTL4, ANK2, ANK3, ANKLE1, ANKMY2, ANKRD11, ANKRD12, ANKRD17, ANKRD22, ANKRD44, ANKRD6, ANKS1A, ANKS1B, ANO2, ANO3, ANPEP, ANXA4, ANXA5, ANXA6, ANXA9, AOAH, AOX1, AP1G1, AP1S3, APBB1IP, APCDD1, APEH, APLP2, APOBEC3H, APOBEC4, APOC1, APOLD1, APOM, APTX, AQR, ARB2A, ARG1, ARHGAP10, ARHGAP15, ARHGAP20, ARHGAP24, ARHGAP26, ARHGAP31, ARHGAP42, ARHGEF10, ARHGEF18, ARHGEF28, ARHGEF3, ARID1B, ARID3A, ARK2C, ARL15, ARL8B, ARMC9, ARMH4, ARNT2, ARPC5, ARSG, ARVCF, ASAP1, ASCC2, ASPA, ASPH, ASTN1, ASTN2, ASXL3, ATCAY, ATE1, ATF6, ATF6B, ATG5, ATL1, ATM, ATOH7, ATP10A, ATP10B, ATP11A, ATP13A4, ATP2B4, ATP2C2, ATP6V0A4, ATP6V1B1, ATP6V1C2, ATP8A1, ATP8A2, ATP8B1, ATP9A, ATRNL1, ATXN2L, AUH, AUP1, AVEN, AVL9, AXIN1, B3GAT2, B4GALNT3, BABAM1, BABAM2, BACE2, BACH1, BAG6, BAIAP2, BAIAP2L1, BANK1, BANP, BARX1, BARX2, BAZ1A, BAZ1B, BAZ2B, BBS5, BBS9, BCAP29, BCAR1, BCL11A, BCL11B, BCL2, BCL2L11, BCO2, BCR, BDNF, BEAN1, BEND5, BEND7, BFSP2, BICD1, BID, BIN1, BIN2, BLK, BLMH, BLTP3A, BMAL2, BMP5, BMP6, BMPER, BMPR1A, BNC2, BORCS7, BORCS8, BPIFA1, BPIFA3, BPIFC, BRAP, BRD2, BRINP2, BRINP3, BRIP1, BSN, BTBD9, BTN3A2, BTNL2, BTRC, C12orf42, C12orf56, C12orf75, C14orf132, C14orf39, C17orf78, C1QTNF6, C1QTNF7, C1orf174, C2, C22orf31, C2CD2, C6orf47, C6orf58, C7, C8B, C8orf34, CA10, CAB39L, CABS1, CACNA1A, CACNA1C, CACNA1E, CACNA2D1, CACNA2D2, CACNA2D3, CACNA2D4, CACNB1, CACNB4, CACNG2, CADM2, CADM3, CADPS, CADPS2, CALCR, CALD1, CALHM4, CALN1, CAMK1D, CAMK1G, CAMK2B, CAMK2D, CAMK4, CAMKK1, CAMKMT, CAMSAP1, CAMSAP2, CAMTA1, CAPN14, CAPN2, CAPN7, CAPSL, CARD9, CARMIL1, CASP8, CASP8AP2, CASQ2, CAST, CASZ1, CATSPER3, CATSPERB, CAV2, CBX7, CCDC102A, CCDC146, CCDC148, CCDC170, CCDC3, CCDC33, CCDC38, CCDC62, CCDC63, CCDC69, CCDC81, CCDC83, CCDC91, CCHCR1, CCM2, CCND1, CCND3, CCNJL, CCNY, CCR2, CCSER1, CD160, CD163, CD163L1, CD200, CD226, CD247, CD276, CD2AP, CD3E, CD44, CD53, CD55, CD6, CD74, CD80, CDC37, CDC42, CDC42BPA, CDC42BPB, CDC42BPG, CDC42SE1, CDCA7L, CDCP1, CDH10, CDH12, CDH13, CDH15, CDH2, CDH23, CDH26, CDH4, CDH5, CDH6, CDH8, CDH9, CDK10, CDK12, CDK14, CDK5RAP1, CDK5RAP2, CDK6, CDK8, CDKAL1, CDKN1B, CDKN2A, CDKN2B, CDSN, CDYL, CEACAM20, CELA1, CELF2, CEMIP2, CENPP, CENPQ, CEP112, CEP152, CEP43, CEP57L1, CEP89, CEP95, CES1, CES5A, CETP, CFAP43, CFAP44, CFAP47, CFAP58, CFAP65, CFAP69, CFAP77, CFB, CFDP1, CFH, CFHR3, CFTR, CHD6, CHEK2, CHN1, CHN2, CHRM3, CHRM5, CHRNA1, CHRNA3, CHRNA5, CHRNA6, CHRNG, CHST11, CHST15, CHST3, CIITA, CILK1, CILP, CILP2, CKAP5, CKM, CLDN10, CLDN14, CLDN2, CLEC12B, CLEC16A, CLEC4M, CLINT1, CLPTM1L, CLSTN2, CLTCL1, CLU, CLYBL, CMIP, CMTM7, CMTR1, CNDP2, CNNM2, CNOT1, CNOT2, CNPY3, CNTN1, CNTN4, CNTN5, CNTN6, CNTNAP2, CNTNAP4, CNTNAP5, CNTRL, COA8, COG3, COG5, COL11A1, COL11A2, COL12A1, COL13A1, COL14A1, COL17A1, COL18A1, COL19A1, COL1A2, COL22A1, COL23A1, COL25A1, COL26A1, COL27A1, COL28A1, COL2A1, COL4A1, COL4A2, COL4A3, COL5A1, COL8A2, COL9A3, COLEC12, COLGALT1, COMMD1, COMMD10, CORIN, CORO7, COTL1, CPAMD8, CPB1, CPEB4, CPED1, CPLX2, CPM, CPN1, CPNE4, CPNE7, CPNE9, CPS1, CPT1A, CPVL, CR1, CRACR2A, CRADD, CRB1, CREB3L2, CREB5, CREBL2, CRHR1, CRISPLD1, CRMP1, CRP, CRTC1, CRX, CRYAA, CRYL1, CSF1R, CSGALNACT1, CSMD1, CSMD2, CSMD3, CSNK2A1, CSRP1, CST2, CSTA, CT83, CTDSPL, CTNNA3, CTNND2, CTSH, CUBN, CUL9, CUX1, CWH43, CXADR, CYB5B, CYP1B1, CYP2C19, CYP2C8, CYP4F22, CYP4F8, CYP7B1, CYRIB, CYTH1, DAAM1, DAB1, DAB2, DACH1, DAGLA, DAPK1, DARS1, DBN1, DBNDD1, DBNL, DCAKD, DCBLD1, DCC, DCDC1, DCDC2, DCHS1, DCHS2, DCLK1, DCLK2, DCLK3, DCP1B, DCST1, DCSTAMP, DCT, DCUN1D5, DDR1, DDRGK1, DDX31, DEF8, DENND1A, DENND1B, DENND2A, DENND4A, DENND4B, DEPDC5, DERA, DGKB, DGKH, DHODH, DHRS3, DHX16, DIO1, DIP2C, DKK2, DKK3, DLC1, DLG2, DLGAP1, DMD, DMPK, DMRT1, DNAAF9, DNAH11, DNAH3, DNAH6, DNAH8, DNAH9, DNAJC16, DNAJC24, DNAJC6, DNASE2B, DNER, DNM3, DNMBP, DNMT3B, DNTTIP1, DOCK1, DOCK2, DOCK3, DOCK5, DOCK8, DOCK9, DOK6, DOT1L, DPEP1, DPF3, DPP10, DPP8, DPY30, DPYSL2, DRC4, DRD2, DRGX, DSCAM, DSCAML1, DSE, DSTYK, DTHD1, DTNB, DTWD2, DTX4, DUS4L, DUSP14, DUSP16, DUXA, DYM, DYNC1I1, DYNC2H1, DYSF, DZANK1, E2F1, E2F3, EBF3, EBF4, ECI2, ECM2, EED, EEPD1, EFCAB11, EFCAB14, EFCAB6, EFEMP1, EFHC2, EGFLAM, EHMT1, EHMT2, EIF2AK1, EIF2S1, EIF3A, EIF3F, EIF3K, EIF3L, ELAVL4, ELF1, ELL, ELMO1, ELP1, EMC8, EML2, EML6, ENAH, ENPEP, ENPP3, EPHA5, EPHX1, EPO, EPSTI1, ERAP2, ERBB3, ERBB4, ERC2, ERCC4, ERG, ERGIC1, ERICH1, ERICH3, ERN2, ERO1A, ERO1B, ERP44, ESPL1, ESR1, ESRRG, ETAA1, ETS1, ETV6, EVA1C, EXOC1, EXOC4, EXOSC2, EXT1, EYA1, EYA2, EYA4, EYS, F13A1, F2, FA2H, FADS1, FAM110B, FAM124B, FAM135B, FAM13A, FAM149A, FAM171A1, FAM184B, FAM217A, FAM227B, FAM234A, FAM3C, FAM53B, FAM78B, FANCA, FARP1, FARS2, FARSA, FASTKD2, FAT1, FAT3, FAT4, FBLIM1, FBLN1, FBLN2, FBN2, FBXL17, FBXL20, FBXL22, FBXL7, FBXO11, FBXO15, FBXO21, FBXO38, FBXO42, FBXW11, FCGR2A, FDFT1, FECH, FEN1, FER, FGD5, FGD6, FGF10, FGF12, FGF13, FGF14, FGF7, FGG, FGGY, FHIT, FHOD3, FKBP6, FKTN, FLACC1, FLNB, FLOT1, FLT1, FMN1, FMN2, FMNL2, FN1, FNBP1L, FNDC3B, FNDC8, FOCAD, FOLR1, FOS, FOXE1, FOXK1, FOXN3, FOXO3, FOXP1, FOXP2, FRA10AC1, FREM1, FREM2, FRMD3, FRMD4A, FRMD7, FRMPD4, FRY, FSTL4, FTO, FUBP3, FUT7, FXN, FXYD1, FXYD3, G6PD, GABBR1, GABBR2, GABRB1, GABRB2, GABRB3, GABRG3, GADL1, GAL, GALNT13, GALNT14, GALNT17, GALNT18, GALNT5, GALNTL5, GALP, GAP43, GAREM1, GARIN2, GATA3, GATAD2A, GBE1, GCKR, GDF5, GEMIN7, GET1, GFAP, GFM1, GFOD1, GFRA1, GFRA3, GGT1, GIGYF1, GJB2, GK, GLI2, GLI3, GLIPR2, GLIS2, GLIS3, GLT1D1, GLT8D1, GLT8D2, GMDS, GNA12, GNA14, GNA15, GNAI1, GNAO1, GNAS, GNG2, GNG4, GNG7, GNL3, GNPTAB, GOLGA1, GOLGA3, GOLGA8H, GOLGB1, GOLM1, GPANK1, GPATCH1, GPATCH2, GPC5, GPC6, GPLD1, GPM6A, GPR137C, GPR149, GPR158, GPR160, GPR176, GPR183, GPR19, GPR35, GPR39, GPR65, GPR88, GPSM3, GRAMD1B, GRB10, GREB1, GRIA4, GRID1, GRID2, GRIK1, GRIK2, GRIN2A, GRIN2B, GRIN3A, GRIP1, GRK4, GRK5, GRK6, GRM1, GRM4, GRM5, GRM7, GRM8, GRXCR1, GSAP, GSDMA, GSDMB, GSDME, GSG1, GSG1L, GSTA4, GSTM1, GTF2F1, GTF2H1, GTF2H4, GUCY1A1, GUCY1A2, GYPC, HAL, HAO1, HAPLN1, HAUS1, HBA1, HBB, HBG1, HBZ, HCFC2, HDAC4, HDAC7, HDAC9, HECTD4, HECW1, HEPHL1, HERC2, HFE, HHLA2, HIBADH, HIBCH, HIC2, HIF1AN, HIF3A, HINT3, HIP1, HIRA, HIVEP1, HIVEP3, HK2, HKDC1, HLA-B, HLA-C, HLA-DOB, HLA-DPA1, HLA-DPB1, HLA-DQA2, HLA-DQB1, HLA-DRA, HLTF, HMCN1, HNF1B, HNF4G, HORMAD2, HOXC4, HPR, HPSE, HPSE2, HROB, HS3ST3A1, HS3ST4, HS6ST3, HSD11B1, HSD17B12, HSD17B14, HSD17B8, HSDL2, HSF2, HSPA14, HSPA1B, HSPA1L, HSPB8, HSPE1-MOB4, HTR1E, HTR7, HTT, HUNK, HYCC1, HYDIN, HYKK, IBSP, ICA1, ICAM1, ICAM3, ICAM5, IDO2, IFNGR1, IFNL3, IFNLR1, IFRD1, IFT74, IFT80, IGF2BP2, IGF2R, IGLL1, IGSF21, IKZF2, IL10, IL12B, IL12RB2, IL13, IL17F, IL17RA, IL17RC, IL17RD, IL17REL, IL18, IL18R1, IL1RAP, IL21R, IL23R, IL26, IL27, IL2RA, IL2RB, IL33, IL33R, IL38, IL40, IL5RA, IL6R, IL7R, ILDR1, ILF2, ILF3, ILRUN, IMMP2L, IMPG2, INAVA, INO80, INPP5A, INPP5B, INSIG2, INSR, INTS11, INTS13, INTS2, IP6K3, IPCEF1, IPMK, IPO11, IPO8, IQGAP2, IQSEC1, IQSEC3, IRAG1, IRAG2, IRAK3, IRAK4, IREB2, IRF4, IRF5, IRS1, ISG20, ISM1, ITCH, ITFG1, ITGA1, ITGA3, ITGA4, ITGA8, ITGA9, ITGAM, ITGAX, ITIH3, ITIH5, ITPA, ITPK1, ITPKB, ITPR1, ITPR3, ITPRID1, ITPRID2, ITSN1, IVD, IZUMO1, JADE2, JAG1, JAKMIP1, JAKMIP3, JAML, JARID2, JAZF1, JMJD4, JPH1, JPH3, KALRN, KANK1, KANSL1L, KAT2B, KAZN, KBTBD12, KCNAB1, KCNAB2, KCNB1, KCND3, KCNG2, KCNH1, KCNH8, KCNIP1, KCNIP4, KCNJ6, KCNK10, KCNK12, KCNK17, KCNK5, KCNMA1, KCNMB3, KCNN3, KCNQ1, KCNQ3, KCNQ5, KCNT2, KCTD10, KCTD16, KDM1A, KIAA0040, KIAA0319L, KIAA1217, KIAA1549L, KIAA1958, KIF13B, KIF16B, KIF1B, KIF20B, KIF26B, KIF6, KIF7, KIFC3, KIRREL1, KIRREL3, KITLG, KIZ, KLF12, KLF5, KLHL22, KLHL32, KLHL33, KLHL7, KMT5C, KPNA5, KRT1, KRT33A, KRT73, KSR2, KYNU, L3MBTL4, LACTB2, LAMA3, LAMB1, LAMC3, LARGE1, LARGE2, LARP6, LARS2, LBX1, LCOR, LCT, LDB2, LDLRAD4, LEF1, LEKR1, LEMD2, LEPROTL1, LGALS13, LGMN, LGR4, LHFPL2, LHFPL3, LHFPL5, LHFPL6, LHX6, LILRB4, LIMCH1, LIN28A, LIN7C, LINGO2, LLGL1, LMBRD2, LMNTD1, LMTK1, LNX2, LOXHD1, LOXL1, LPAR1, LPCAT1, LPIN2, LPP, LPXN, LRIG1, LRP1, LRP1B, LRP2, LRP4, LRP5, LRPAP1, LRRC18, LRRC2, LRRC20, LRRC31, LRRC34, LRRC4C, LRRC69, LRRC7, LRRIQ4, LRRK2, LRRTM4, LSAMP, LSM11, LSM4, LSP1, LSS, LST1, LTA, LTA4H, LTBP1, LTBP2, LTC4S, LTF, LUC7L, LUZP1, LXN, LY6D, LY6G5B, LY6G6C, LY6K, LYN, LYST, LZTR1, LZTS2, MACF1, MACROD2, MAD1L1, MAGI1, MAGI3, MAGOH, MAK, MAML1, MAML2, MAMLD1, MAN1C1, MAOA, MAP2K5, MAP3K5, MAP3K7, MAP3K7CL, MAP3K8, MAP4K4, MAPK10, MAPK4, MAPKAP1, MAPT, MARK3, MARK4, MAST3, MATN2, MBTPS2, MC1R, MCAT, MCC, MCCC2, MCF2L, MCHR2, MCM3AP, MCM5, MCPH1, MCTP1, MCTP2, MDGA2, ME2, MEAF6, MECOM, MED24, MED27, MEF2C, MEF2D, MEGF9, MEOX2, MERTK, METTL24, METTL2A, MEX3C, MFHAS1, MFN2, MGAT4C, MGAT5, MGAT5B, MGST2, MGST3, MIA2, MIA3, MICAL3, MICB, MIIP, MIMS1, MINDY4, MIS18BP1, MITF, MKKS, MKX, MLF1, MLLT10, MLLT3, MLX, MMAB, MME, MMP17, MMP2, MMP20, MMP25, MMP26, MMS22L, MN1, MNAT1, MOB3B, MOB4, MOGAT1, MORC1, MPP4, MPPED2, MPRIP, MRAS, MRPL37, MRPL4, MRPL43, MRPL47, MRPL48, MRRF, MS4A6A, MSH2, MSH3, MSH5, MSI2, MSRA, MSRB3, MST1, MTAP, MTCL1, MTDH, MTG1, MTHFD2L, MTHFS, MTMR3, MTURN, MTUS1, MTUS2, MTX1, MUC16, MUC21, MUC22, MUSK, MVB12A, MVB12B, MVK, MX2, MXI1, MXRA7, MYB, MYEF2, MYH14, MYH6, MYH7B, MYH9, MYL2, MYLK, MYLK4, MYNN, MYO15A, MYO16, MYO19, MYO1D, MYO3B, MYO5A, MYO5B, MYOM2, MYPN, MYRIP, MYT1, NAA60, NAALADL2, NACA2, NACC2, NALCN, NALF1, NAP1L4, NAT8, NAV2, NAV3, NBAS, NBEA, NCAM1, NCAM2, NCAPH2, NCK2, NCKAP5, NCOA1, NCOA6, NCOA7, NCOR2, NCR3, NDC80, NDFIP1, NDP, NDST1, NDST4, NDUFA13, NDUFB6, NDUFB9, NEDD4, NEDD4L, NEDD9, NEGR1, NELFE, NELL1, NELL2, NF1, NFASC, NFATC2, NFIB, NFIC, NFKB1, NFKBIL1, NFRKB, NGF, NHS, NIBAN1, NIPA1, NIPAL4, NKAIN2, NKAIN3, NKX2-3, NKX2-6, NLGN1, NLGN4X, NLRC5, NLRP1, NLRP11, NLRP13, NLRP4, NLRP9, NMNAT2, NMT1, NOC3L, NOD2, NOS1, NOX4, NPAS2, NPAS3, NPLOC4, NPRL3, NPSR1, NR3C2, NR5A2, NRG3, NRG4, NRIP1, NRP2, NRXN2, NSD1, NSF, NSRP1, NT5DC1, NTM, NTMT1, NTN1, NTNG1, NTNG2, NTRK2, NTRK3, NUDCD1, NUDT17, NUDT8, NUGGC, NUP205, NUP210, NUP35, NUP58, NUP62, NVL, NWD2, NXPE1, NXPE4, NXPH1, NXPH2, OARD1, OAS3, OBP2A, OLA1, OLFM3, OLFML2B, ONECUT3, OPCML, OPRM1, OPTN, OR10J1, OR2L13, OR51B2, OR51B5, OR51B6, OR51E2, OR51F1, OR51I1, OR52I2, OR8A1, OR9Q1, OSBP2, OSBPL10, OSBPL1A, OSBPL2, OSBPL3, OSBPL5, OSBPL8, OSGIN1, OSMR, OSTM1, OTOG, OTOGL, OTUD3, OXR1, P2RX7, P2RY2, P3H2, PAAF1, PACRG, PAG1, PALM2AKAP2, PALS1, PANK1, PANX1, PAPPA, PAPSS1, PARD3, PARD3B, PARK7, PARP1, PARVA, PATJ, PAX5, PAX8, PAX9, PBX1, PBX2, PC, PCCA, PCDH11X, PCDH15, PCDH7, PCDH9, PCIF1, PCMTD1, PCNP, PCNT, PCSK2, PCSK5, PCSK6, PDE10A, PDE11A, PDE1C, PDE3A, PDE4A, PDE4B, PDE4D, PDE6C, PDE7A, PDE7B, PDE8A, PDGFD, PDGFRL, PDILT, PDSS1, PDXDC1, PDZRN3, PDZRN4, PEBP4, PEPD, PEX14, PEX5L, PGBD1, PGLYRP3, PGR, PHACTR1, PHACTR2, PHACTR3, PHEX, PHF2, PHF20, PHRF1, PIAS2, PIEZO2, PIGN, PIGQ, PIGU, PIK3CB, PIK3CG, PIK3IP1, PIP5K1B, PITPNC1, PITRM1, PIWIL4, PKD2L1, PKIA, PKNOX2, PLA2G3, PLA2G4A, PLA2G4C, PLA2G4F, PLA2G6, PLAGL1, PLCB1, PLCE1, PLCL1, PLCL2, PLCXD3, PLEKHA6, PLEKHA7, PLEKHD1, PLEKHG1, PLEKHM1, PLEKHM3, PLK3, PLOD1, PLPP3, PLS1, PLS3, PLXDC2, PLXNA2, PLXNA4, PMEPA1, PML, PNKD, PNO1, PNPLA3, POC1B, PODN, PODXL, POLE, POLI, POLQ, POLR1D, POLR1H, POLR3C, POP4, POPDC1, POU2AF1, POU2F1, POU5F1, PPA2, PPAN, PPARD, PPARGC1A, PPCDC, PPFIBP1, PPFIBP2, PPHLN1, PPIH, PPIL2, PPM1H, PPP1R12B, PPP1R18, PPP1R9B, PPP2R1B, PPP2R2B, PPP2R2C, PPP4R3A, PPT1, PPT2, PRAMEF12, PRB2, PRCP, PRDM10, PRDM11, PRDM14, PRDM15, PRDM16, PRDM7, PREX2, PRICKLE2, PRIM2, PRKAA1, PRKAR2B, PRKCA, PRKCB, PRKCE, PRKCH, PRKCQ, PRKG1, PRKN, PRL, PRMT1, PRMT7, PRMT8, PRNP, PRPF18, PRR16, PRR5, PRR5L, PRRC2A, PRUNE1, PSCA, PSMA4, PSMB4, PSMD3, PSORS1C1, PSORS1C2, PTBP3, PTCH2, PTCHD1, PTGER3, PTGES, PTGFR, PTGIR, PTHLH, PTPA, PTPDC1, PTPN14, PTPN2, PTPN21, PTPN9, PTPRC, PTPRE, PTPRG, PTPRJ, PTPRK, PTPRM, PTPRR, PTPRS, PTPRT, PTPRZ1, PUM1, PUS10, PVALEF, PXDNL, PXK, PXMP4, PYGL, PYROXD2, QSER1, QTGAL, RAB10, RAB14, RAB20, RAB3C, RAB40C, RAB5A, RAB6B, RABGAP1L, RAC2, RAD1, RAD21, RAD51B, RAI14, RALY, RAMP1, RANBP1, RANBP17, RANBP3L, RAP1GAP2, RAPGEF1, RARB, RARRES1, RARS1, RASAL2, RASGEF1C, RASGRF1, RASGRF2, RASGRP3, RASL10B, RASSF5, RAVER1, RBFOX1, RBFOX2, RBL2, RBM11, RBM26, RBMS3, RBP1, RCAN2, RCL1, RCVRN, RDH5, RECQL, RELA, RELCH, RELN, REPS2, RERE, RERG, RFC2, RFTN1, RFX2, RFX3, RGMA, RGS12, RGS14, RGS5, RGS6, RGS7, RHD, RHOG, RHPN2, RIC8B, RIIAD1, RIMS1, RIN3, RING1, RIPK4, RIT1, RIT2, RMDN2, RNF149, RNF150, RNF181, RNF182, RNF212, RNF220, RNF43, RNF5, RNF7, RNGTT, RNLS, ROBO1, ROBO2, ROPN1, ROR1, ROR2, RORA, RORB, RPA3, RPE65, RPRD2, RPS11, RPS6KA2, RPS6KA5, RPTOR, RRBP1, RRM1, RSBN1, RSPH1, RSPH4A, RSPO2, RSRP1, RSU1, RTEL1, RTF2, RTP3, RUBCN, RUNDC3B, RUNX1, RUNX1T1, RUNX2, RWDD1, RXFP2, RXRB, RYR3, S1PR2, SAFB2, SAMD12, SAMD14, SAMD4A, SAMD9L, SAMM50, SAR1A, SARNP, SASH1, SATB1, SAXO1, SBF1, SBF2, SCAND3, SCAPER, SCCPDH, SCD5, SCFD2, SCG3, SCGB1A1, SCHIP1, SCIN, SCLT1, SCML4, SCN1A, SCN2B, SCN3A, SCN7A, SCN8A, SCNN1B, SCTR, SCUBE1, SDC2, SDF2L1, SDK1, SDK2, SEC13, SEC14L5, SEC23A, SELENOW, SEMA3A, SEMA3C, SEMA3E, SEMA4G, SEMA5A, SEMA6B, SEMA7A, SERGEF, SERINC5, SERPINA1, SERPINB5, SERPINE2, SERPINE3, SERPING1, SEZ6L, SEZ6L2, SF3B1, SFMBT1, SFSWAP, SFTA2, SFTPD, SGCD, SGCZ, SGIP1, SGK1, SGMS1, SGPL1, SGSH, SGSM1, SH3BP5, SH3GL2, SH3TC1, SHANK2, SHC4, SHISA6, SHISA9, SHKBP1, SHQ1, SHROOM3, SIM1, SIPA1L3, SIRPA, SIRT4, SKAP1, SKIC2, SKIL, SLAIN2, SLC10A7, SLC12A9, SLC13A1, SLC13A3, SLC14A1, SLC14A2, SLC15A1, SLC15A4, SLC17A3, SLC17A5, SLC17A8, SLC18A2, SLC19A3, SLC1A2, SLC1A3, SLC22A1, SLC22A12, SLC22A2, SLC22A3, SLC24A2, SLC24A3, SLC24A5, SLC25A37, SLC25A43, SLC26A3, SLC26A5, SLC26A9, SLC28A3, SLC29A3, SLC2A11, SLC2A13, SLC2A9, SLC30A6, SLC30A8, SLC34A1, SLC35F1, SLC35F4, SLC36A4, SLC38A7, SLC39A1, SLC39A10, SLC39A11, SLC39A8, SLC44A4, SLC45A2, SLC47A1, SLC4A4, SLC4A5, SLC5A11, SLC5A12, SLC67A1, SLC6A17, SLC6A19, SLC6A20, SLC6A3, SLC6A5, SLC7A8, SLC7A9, SLC8A1, SLC8A3, SLC9A1, SLC9A4, SLC9A9, SLCO1B1, SLF2, SLIT1, SLIT2, SLIT3, SLX4, SMAD1, SMAD7, SMAP2, SMARCA2, SMARCA4, SMC6, SMG6, SMIM8, SMOC1, SMOC2, SMTN, SMU1, SMURF2, SMYD2, SMYD3, SNAP47, SNCA, SND1, SNRNP48, SNRPC, SNRPD3, SNTA1, SNTB1, SNTG1, SNX13, SNX24, SNX27, SNX29, SNX6, SNX9, SOAT1, SOD2, SORBS1, SORBS2, SORCS1, SORCS3, SORL1, SOX17, SOX5, SOX6, SP1, SP7, SPAG16, SPARCL1, SPAST, SPATA2L, SPATA31E1, SPATA33, SPATA6L, SPATS2L, SPEF2, SPHKAP, SPIDR, SPINK8, SPINT1, SPIRE1, SPOCK3, SPON1, SPRED3, SPSB1, SPSB4, SPTA1, SPTBN1, SPTBN4, SPTBN5, SQOR, SRBD1, SRCIN1, SRFBP1, SRGAP1, SRP72, SRPK1, SRRM4, ST18, ST6GALNAC3, ST8SIA2, ST8SIA6, STAMBPL1, STARD13, STARD3NL, STAT3, STAT4, STAT5B, STIM1, STIMATE-MUSTN1, STK10, STK11, STK24, STK26, STK3, STK31, STK32A, STK32B, STK32C, STK36, STK38L, STK39, STK4, STK40, STMN2, STON2, STOX1, STOX2, STRN4, STXBP5, SULF2, SULT1B1, SULT2B1, SUMF2, SUN5, SURF4, SUSD4, SUSD5, SUV39H2, SV2B, SV2C, SVEP1, SVIL, SWAP70, SYCE3, SYK, SYNDIG1, SYNE1, SYNJ2, SYNJ2BP, SYNPO, SYT1, SYT14, SYT17, SYT9, TAB2, TACC2, TACC3, TAF15, TAF1B, TAF3, TAF4, TAF5L, TAFA1, TAFA2, TAFA5, TANC1, TANC2, TAP1, TAP2, TBC1D1, TBC1D21, TBC1D22A, TBC1D26, TBC1D2B, TBC1D31, TBC1D5, TBC1D9, TBCA, TBCEL, TBCK, TBX10, TBX2, TBX21, TBXAS1, TCERG1, TCF25, TCF3, TCF4, TCF7L1, TCF7L2, TCP11, TDO2, TECRL, TECTB, TEKTL1, TENM1, TENM2, TENM4, TERT, TESK2, TESMIN, TESPA1, TET2, TEX12, TEX36, TFAP2B, TFAP2D, TFB1M, TFDP2, TFF1, TFR2, TFRC, TGFB1, TGFB2, TGFBR2, TGFBR3, THADA, THBD, THOC1, THPO, THSD4, THSD7A, THSD7B, TIAM1, TIAM2, TICRR, TIMELESS, TIMM21, TIMM23, TIMP2, TIMP3, TIPARP, TIRAP, TJAP1, TJP2, TLE4, TLL1, TLR1, TM7SF2, TM7SF3, TM9SF4, TMCO1, TMEM108, TMEM131L, TMEM132B, TMEM132C, TMEM132D, TMEM183A, TMEM201, TMEM213, TMEM233, TMEM248, TMEM254, TMEM258, TMEM39A, TMEM51, TMEM79, TMEM87A, TMOD1, TMPO, TMPRSS15, TMPRSS4, TMPRSS6, TMTC1, TMTC2, TNFAIP3, TNFRSF11A, TNFRSF11B, TNFRSF13B, TNFRSF19, TNFSF15, TNIK, TNIP1, TNNT2, TNNT3, TNPO3, TNR, TNRC6B, TNS1, TNXB, TOMM40, TOP3B, TOPAZ1, TOX2, TP73, TPM4, TPO, TPPP, TPTE2, TRAPPC11, TRAPPC3, TRAPPC9, TRDMT1, TRDN, TREM1, TRIM10, TRIM15, TRIM33, TRIM39, TRIM41, TRIM46, TRIM9, TRMT2A, TRMT9B, TRPM3, TRPM8, TSBP1, TSHR, TSHZ2, TSLIG3B, TSPAN11, TSPAN14, TSPAN15, TSPAN18, TSPEAR, TSPYL5, TSSK6, TTC3, TTC6, TTC7A, TTC7B, TTL, TUBD1, TUBGCP3, TUSC3, TXNRD2, TYK2, TYMP, TYR, TYRO3, UBA6, UBASH3B, UBE2D2, UBE2J1, UBE2L3, UBE2Q2, UBE2V1, UBE4B, UBLCP1, UBQLNL, UBR7, UBXN11, UBXN4, UCK2, UGGT2, UGT1A10, UGT2B7, UGT3A2, UHRF1, ULK4, UMOD, UMODL1, UNC13C, UNC5D, UPB1, UPK1B, UQCC1, UQCC2, URI1, UROC1, USF3, USH2A, USP14, USP22, USP3, USP40, USP43, USP47, USP53, USP8, UST, UTP25, UTRN, UTS2B, VANGL1, VARS2, VASH2, VAT1L, VAV2, VDR, VEZT, VIT, VLDLR, VOPP1, VPS13B, VPS37A, VRK1, VSIG2, VSTM1, VSTM2A, VSTM4, VTI1A, VWA3B, VWA8, VWF, WAPL, WASL, WDFY3, WDFY4, WDPCP, WDR12, WDR20, WDR25, WDR33, WDR37, WDR72, WDR82, WHR1, WIPF1, WIPF2, WIPF3, WNK2, WNT16, WNT3A, WNT4, WRN, WSCD2, WWC1, WWOX, WWP2, XIRP2, XKR4, XKR6, XKR9, XPO7, XRN1, XYLT1, YBX3, YDJC, YEATS2, YES1, YJEFN3, ZAN, ZBP1, ZBTB11, ZBTB20, ZBTB38, ZBTB46, ZBTB7C, ZC3H3, ZC3HAV1, ZDHHC17, ZDHHC19, ZDHHC2, ZDHHC6, ZFAT, ZFHX3, ZFP90, ZFP91, ZFPM2, ZFYVE28, ZGPAT, ZHX2, ZKSCAN3, ZMAT4, ZMIZ1, ZMYND11, ZNF112, ZNF165, ZNF207, ZNF229, ZNF276, ZNF282, ZNF300, ZNF311, ZNF318, ZNF365, ZNF366, ZNF385B, ZNF385D, ZNF395, ZNF396, ZNF407, ZNF415, ZNF423, ZNF468, ZNF488, ZNF516, ZNF521, ZNF555, ZNF607, ZNF608, ZNF638, ZNF652, ZNF667, ZNF697, ZNF732, ZNF789, ZNF81, ZNF827, ZNF83, ZNF831, ZRANB3, ZSCAN12, ZSCAN26, ZSWIM3, ZWINT
